Source: Rummagene, which extracts columns of genes from supplementary tables. Genes are given as human symbols even where the study used another organism, and not in the table's order.

Genes (1007): TSPYL1, SYNGR1, NRXN1, RPL13, SV2C, KLK6, S100A6, RNASE1, APOD, MAP2K1, CDK2AP1, CFL2, ESAM, DOCK5, C1R, NPY, GPR37L1, PPP3CB, PCP4L1, RPS27, PNMA8A, PSAT1, RPL36A, APP, SERINC1, HSPB1, PLPP3, RPS15, ERMN, CBLN2, ELAVL4, PTMA, HNRNPA1, MYL12A, H3-3B, IGFBP4, RPL28, TOMM34, DAAM2, ATP1A2, RXFP1, LGALS1, MT1X, SERPINE2, MLC1, ID2, GAB1, EPB41L3, SOX8, LAMP1, ATP6V1E1, ARPP19, RPL32, MTCH1, GRIA2, MAP4K4, SULT4A1, NRN1, MT-ND4, MMD, SYN1, MT-ATP8, PRKCSH, CEND1, HLA-B, RPS18, FTH1, RPL36, RHOA, ATP5MC3, PDE8B, RPL10, MTMR10, PI4KA, TNFRSF25, EPHB6, BMERB1, SNX10, NPTX1, NDRG2, RHOBTB3, REEP3, PMP22, NAP1L2, SERPINA3, C1QB, SELENOW, NTRK2, MT2A, VSNL1, STMN2, OXR1, MT-CO2, STX1A, PLEKHG3, SYNPR, S100A13, CLDN11, ENC1, PCDH9, ARRDC2, NDRG1, RPSA, C1orf198, B3GALT2, MAG, SLC17A7, CCK, SIRT2, SYT13, FOS, LIPA, MT3, MYLK, TPM2, C1QC, GSTP1, STXBP1, FEZ1, CNDP1, ANXA2, BCL11A, SLC12A2, GNG2, NRXN2, VAMP1, KCNK1, SV2B, CLTC, RPS15A, CDKN1A, RPL22, EEF1D, RGS4, CPNE5, RTN3, GABRA5, UCHL1, TF, TSC22D1, MT-CO1, FLT1, DIP2B, GNAI2, DCLK1, HSPA12A, GJA1, CDK14, SLC31A2, VWA1, CTXN3, CRHBP, HS6ST1, CTXN1, MT1H, C11orf96, TSPYL2, BGN, RTKN, TESPA1, PTPRZ1, PCLO, PRKCE, ACOT7, PCSK2, HOPX, GNG3, PTMS, VWF, NTRK3, ARNT2, KIF1C, NR4A2, JUND, RPL34, CD63, LDHA, TMBIM6, SNRPN, NCAM2, TUBB4A, RPLP2, CRYM, CORT, MLLT11, RPS26, TMSB4X, TMEM98, AQP1, MOAP1, QKI, HNRNPC, CDK5R1, C11orf87, NOS1, HCN1, IGSF21, PICALM, CNN3, KCNC1, SYT4, RPL35, SNAP91, FOLH1, AGT, CPLX2, RPS6, RPL39, PLTP, BEX1, PKP4, MCTP1, OLFM1, DUSP1, HAPLN4, PFN2, PGM2L1, ATP2B4, RPL18, SPARCL1, PLXNB1, RAP1GAP, ITPR1, COXFA4, OMG, NNAT, C1orf122, TSPAN13, AMPH, PGK1, PPP1R1A, SPOCK3, BAIAP3, SREBF1, RPS3, TXNIP, THY1, VSTM2A, ATP1A3, CRIP1, WASF1, SLC48A1, TPBG, ANP32B, S100A11, RALGDS, MAP7D2, AIF1L, B3GAT1, VAT1L, LMO4, CSRP1, PDK4, PRDX6, ITGB1, PRELP, FRZB, CBR1, RHOU, CREG2, GRIN2B, MT-ND6, CLDND1, UBE2QL1, NUPR1, PPP1R1B, ID3, MEIS3, TPT1, CA2, SYNPO, ADAM23, TMEM59L, GADD45B, GOT1, GPR37, RPL12, KIFAP3, CIT, RBFOX1, CTNNA1, OLIG2, VIM, ABCA2, LAMP5, NEFM, AEBP1, TPD52, PCBP4, B2M, LPAR1, GRIN2A, HSP90AA1, NECAB1, ACTA2, DDR1, ATP5F1A, STMN4, SPARC, PRR18, HLA-E, DKK3, ELK1, PAQR6, TAGLN, SATB1, SNAP25, ATP5F1B, ADD3, MT-CYB, TMX4, RAMP2, PTK2B, NGEF, RPL30, SMYD2, AMER2, CKB, SCD5, ITFG1, ANXA5, SCN1A, ELOVL1, MAL, NCDN, RPLP0, KALRN, ADCY1, ADGRG1, ITM2A, LAMB2, CNTN2, GNAO1, CAMK2G, FGF12, PPDPF, SEPTIN8, SH3GL2, MAPK1, RPS29, GABRA1, HSPA2, MYO5A, COX6C, TIMP1, CHGB, PLLP, KCNAB1, SYN2, RPS5, PTK2, DPY19L1, HEPACAM, PPP1R14A, PLEKHB1, KCNAB2, DBI, RPL23A, MEF2C, APLP1, ADAMTS1, YWHAG, TMEFF2, SMIM43, DYNC1LI2, RNF13, NICOL1, MT-ND2, NEFH, ATP6V1G2, COMT, ALDOC, SLITRK4, LRIG1, ISLR, PMP2, SLC14A1, LMO2, IGFBP7, HADHB, PTPRT, GLDN, PRDX2, SYNJ1, RPS20, SEMA4D, IGFBP5, TMEM123, SEZ6L, CRYAB, PNMA2, ENDOD1, UBE2E3, RPL10A, SLC35F1, ATP2B2, CALM3, PFKP, PRUNE2, TUBB3, CRLF1, MUSTN1, SLC39A10, HSPH1, TRIM37, CCN2, DYNLL1, SYT2, NAPB, TPPP3, EHD3, RPL8, EIF4A2, SLC2A1, LYNX1, PLPP2, RDX, GFAP, TNS1, SLC4A10, CARTPT, MID1IP1, GNAS, APOE, CHGA, IFI27, LGALS3BP, SYP, ITPKB, MT1M, RAB40B, RAMP1, RAB6B, RPS11, PDGFRB, DPP6, MBP, SYNGR2, GABBR2, RGS5, TP53INP2, HS6ST3, ADIPOR2, A2M, AHCYL1, ATP2B1, OPALIN, YWHAH, TMEM258, PHYHIPL, GLTP, MT-CO3, SEMA6A, FXYD1, MAP1B, PCP4, PRKCB, WNK1, GAPDH, BIN1, ARL6IP1, NFASC, FRRS1L, ATP1A1, CLSTN1, JAG1, RPL19, CADM3, CD9, ANKRD40, ICAM2, LZTS1, FLNA, RPS19, RPS14, ASPA, SERINC5, USP54, CD99L2, MFGE8, EPAS1, PACS2, MOBP, SCN4B, SNCG, SNCA, MGST3, FABP7, MYRF, SEPTIN2, NCALD, PRKAR1B, SYT1, CD59, CPE, MTUS1, MDH1, HHIP, LARP6, RPS9, AK5, RPLP1, DIRAS1, SERPINI1, EEIG1, GRIN1, HLA-DPA1, ALCAM, UGP2, DAZAP2, RPS13, NRSN1, GALNT15, PREX1, ABCA8, RPS23, ALDH2, PEX5L, DNM1, CAVIN1, RAB3C, ATP6V1H, CAPN3, KLC2, CAMK2D, YBX3, SOD1, PFN1, NAMPT, EZR, PRDX1, FBXO7, RPS24, KCTD16, KIAA0930, PECAM1, MT-ND3, LGALS3, PHGDH, SEMA3E, DEPP1, F3, ENO2, ACSL1, MORF4L1, ENG, NCAM1, LAMP2, TPGS2, SHTN1, CMTM5, SUN2, IGFBP2, PRKCA, LZTS3, FAM3C, ID1, ADIRF, TUBA4A, H3-3A, MAPK8IP1, RASGRF2, SORT1, HAPLN2, GNAI1, CLIC1, CALM2, HS3ST4, KLC1, TTLL7, NKX6-2, KIF5B, RTN1, GPX3, SORBS2, GABRB2, TJP1, RPL27A, SCN1B, ATP6V1B2, ENPP2, HTRA1, SLC6A8, TPPP, CHD5, COL18A1, TSPAN7, ZDHHC20, PFDN5, YWHAB, MT-ND4L, CHN1, STXBP6, TMEM59, NUAK1, ENHO, PAQR8, SIPA1L1, PODXL, CABP1, RHOB, RCAN2, MOG, FN1, PDZD2, PREPL, CD44, MAP7, SLCO1A2, RCN1, EEF1B2, FAM107A, ST8SIA3, RORB, TGM2, TALDO1, VAMP5, GRIA4, RPL9, IFITM10, TUBB2A, SGK1, UBA52, EEF1A1, SCG2, YWHAZ, STMN1, PSD, IFITM2, MICAL2, PTGDS, LITAF, SPOCK1, RNH1, KLF2, PSD3, RPL38, PIN1, RASGRP1, PIP4K2A, CPLX1, FAM107B, RGCC, C3, KCTD12, BOK, NRGN, NPC1, FIS1, CLSTN2, CNTNAP4, RPL37A, SLC1A3, SCN3B, HLA-DRB1, TTYH1, CA10, TUBB2B, KRT17, EPHA4, PDE8A, MT1F, TAGLN3, PTP4A2, DENND5A, TJP2, CFH, GLS, DYNLT3, STOM, CAMK2N1, SCARB2, PDE1A, COXFA4L2, MGP, VGF, GABRG2, NAP1L3, PDE1C, UGT8, FAU, PXK, AHNAK, UBB, HHATL, PHYHIP, GPM6A, NREP, TRIM2, NSG1, BASP1, JAM3, RPS2, METRN, MT1G, GNAL, BAIAP2, ELOVL5, SOX2, ATP6V1A, EFHD1, RPS3A, ID4, PON2, SLC25A22, SEPTIN7, PAIP2B, NACAD, SNCB, SSBP3, ZEB2, ATP1B2, RNF130, SLC24A2, TMEM178A, HBB, SERF2, ISCU, TTYH2, SOWAHA, FBXL16, TMEM144, RASD1, COL4A5, PCDH8, ZFP36L1, SCG5, RHOG, TMT1A, IDS, HMGN2, CD81, RPL11, NENF, DBNDD2, BEX5, FGFR2, DTNA, ADARB2, LMO3, KCNC2, ATP5ME, COL5A2, RPS28, ELAVL2, LMTK1, ADAMTS4, CD14, ARHGAP23, CARNS1, PLEKHA2, CERCAM, INPP5F, SOX9, CLIC4, TAC1, SECISBP2L, ITPKA, RPL29, CD99, BCAS1, PLAAT3, CLDN5, CXCL14, YJEFN3, GHITM, PVALB, ZNF483, EDIL3, GNG11, KCNMB4, TM4SF1, SRGN, ATP13A2, SYPL1, IPO13, DYSF, DIRAS2, GABRD, HINT1, BTBD3, SERPING1, GPM6B, RPL26, CAP2, NPC2, FSCN1, CDKN1C, RACK1, PHLPP1, HLA-C, VAMP3, CAMK2A, PNMA8B, TUBA1A, CERS2, ERBB3, HLA-DRA, MTURN, NDFIP2, NSF, HPCA, NAP1L5, ERBIN, OLIG1, RPL7, APOLD1, ZFP36, BST2, RNF141, PLEC, KLHL2, SLC1A2, HBA1, AQP4, RPS25, EFHD2, PPP3CA, FGFR3, JUNB, IFITM3, RPL23, PARM1, CNR1, PLP1, HSPA1A, HS3ST2, COX7A1, PEA15, SPP1, SLC44A1, NELL2, RPL18A, RPL4, ZCCHC24, ITGB8, ISG15, ACSL6, MARCKSL1, HSPA8, HBA2, SLAIN1, ELMOD1, SSTR2, GOLGA7, S100A10, MGST1, EVI2A, FGF1, DNER, TMTC4, RPS17, SLC12A5, CAMKK1, C1QL2, GLUL, SCD, TAGLN2, NOTCH3, RASGRF1, DGKG, MAST3, ZDHHC9, PCMT1, FTL, CDK18, RPH3A, SYNJ2, RHOC, MT1E, FA2H, PABPC1, MT-ND1, RPL21, PRKCG, UNC13A, VSTM2L, CLU, MYH9, PSEN1, INA, HSP90AB1, RPS10, GATM, PTN, SCN8A, TMED10, CELSR2, BSN, CD74, RPS8, DYNC1I2, RPS4X, SEMA3B, JPH4, LHPP, G3BP2, ATP1B1, FAM131A, RPL37, MYL6, PNCK, UQCRH, PPIA, TMEM165, VDAC1, NDRG4, SEPTIN4, MT-ND5, RPS12, CEBPD, PLEKHH1, RAPGEF5, TUBB, ANXA6, TPI1, CADPS, C1QA, TBR1, LRATD1, TTC9B, LY6H, ATRNL1, PHLDB1, QDPR, COL1A2, EPDR1, TUBA1B, EEF1G, SELENOP, TMSB10, MAP6D1, MYL9, TSC22D4, FKBP1A, SERPINF1, GPRC5B, RPS27A, NPTXR, SNORC, GAP43, APLNR, HLA-A, HIPK2, RPS16, NGRN, SST, RAP1GAP2, DCN, ANLN, CD151, YWHAQ, RAB3A, NEFL, THEMIS, HPCAL1, TMEM47, FMNL2, PADI2, CST3, GSN, ARHGAP21, TMEM63A, CRIP2, PHLDA3, TIMP3, PBXIP1, DOC2A, S100B, CADPS2, PAM, FBLN1, CALD1, SCG3, NUDT4, SLCO4A1, GAD1, FXYD6, SOX10, NPTN, DPYSL2, TOX, SLCO2B1, C1S, CALM1, RASSF2, ITM2C, RPL13A, RPL3, BACE1, SAT1, CDC42EP1, PKM, KCNA2, KCNIP2, CNP, NSG2, SV2A, PDP1, RAP1GDS1, FAXDC2, MCAM, SLIT1, CAMK2B, IPCEF1, CNTNAP2, MT-ATP6
Column: 44477_2025_2_MOESM6_ESM.xlsx-FindMarkers_percluster_11cluste-gene

Paper: PMC12310243 (part 3 of 3)
